Source: Rummagene, which extracts columns of genes from supplementary tables. Genes are given as human symbols even where the study used another organism, and not in the table's order.

Genes (30): DNAJA1, DNAJA2, DNAJB1, DNAJB11, DNAJB14, DNAJB2, DNAJB4, DNAJB5, DNAJB9, DNAJC1, DNAJC10, DNAJC11, DNAJC12, DNAJC13, DNAJC17, DNAJC18, DNAJC19, DNAJC21, DNAJC22, DNAJC24, DNAJC25, DNAJC30, DNAJC4, DNAJC5, DNAJC6, DNAJC7, DNAJC8, DNAJC9, HSCB, SEC63
Column: 12936_2019_2770_MOESM4_ESM.doc-0-Subfamily_gene
Caption: The HSP**4**  Additional file 4: Table S2. Type and domain structure of 40 HSP40 (DNAJ) genes identified on An. sinensis genome. All these genes have complete open reading frame (ORF) sequences, with all supported by transcripts identified

Paper: PMC6460852
